Paper: PMC12013803
Source: Rummagene, which extracts columns of genes from supplementary tables. Genes are given as human symbols even where the study used another organism, and not in the table's order.

Column: 40360_2025_Article_919.nxml-Table_1-Characteristics
Genes (16): CA12 NFE2L2 CASP6 TOP2A CA3 AVPR1B AURKB GRIN1 NTRK3 BCHE ADORA1 PSMB9 SMO PTGS1 MCL1 MGMT
